Paper: PMC10960003 (part 3 of 3)
Gene lists read by software from the paper's tables and supplementary files (Rummagene). Names were converted to human gene symbols, whatever the organism studied; row order is not kept.

Column: 41467_2024_46525_MOESM7_ESM.xlsx-sheet1-b_vs_d
Genes (405): ABCC8 ABHD3 ACAT1 ACLY ACTG1 ADCYAP1 ADGRG1 ADM AGT AHCYL1 AKAP12 ALDH1A1 ALG5 ALKBH7 ANP32E ANXA11 ANXA2 AOPEP APLP2 ARF4 ARFGEF3 ARG2 ARL6IP4 ARLN ASAP1 ASB9 ATP1B1 ATP6AP2 ATP6V0B ATP6V0E2 ATRAID BACE2 BCHE BNIP3L BUD23 C12orf75 C1QL1 C2CD4A C2CD4B CALR CALY CAMLG CAPS CAPZB CCNB1IP1 CCND1 CCNI CCPG1 CCT3 CD14 CD82 CD99 CDC42EP3 CDKN1A CDKN1C CHD5 CHGA CHGB CHPF CIB1 CIRBP CLGN CLIP1 CMPK1 CNBP COX4I1 COX7A2L COXFA4 CPB1 CPNE3 CRELD2 CTSB CTSZ DAPL1 DBI DDAH2 DDIT3 DEPP1 DEUP1 DHRS2 DHRS7 DIRAS3 DLK1 DNAJB9 DNAJC3 DPP6 DPYSL3 DST DYNLT3 EDIL3 EEF1D EEF2 EHF EI24 EIF3E EIF3F EIF4A2 EIF4B EIF4EBP1 ELMO1 EMC3 EMC7 ENDOD1 ENO1 EPHX1 ERLEC1 ERLN ERO1B FABP5 FAM177A1 FAM81B FFAR1 FILIP1L FTH1 FTL FUCA1 FUCA2 FXR1 FXYD2 FXYD6 G6PC2 GAD2 GADD45A GADD45G GAL GAPDH GAST GDE1 GJD2 GLIS3 GNG4 GOLGA7B GREM1 GSN GUK1 GYG1 H2AC25 HABP4 HADH HDLBP HEBP2 HHEX HIGD1A HINT1 HMOX1 HOPX HP1BP3 HSP90AA1 HSP90AB1 HSP90B1 HSPA1A HSPA1B HSPA5 HSPA8 HTATIP2 IAPP ID1 ID3 ID4 IER3 IGFBP7 INS ISCU ITM2B JAK1 KCNMA1 KDELR1 KIF13A KIF1A KIF21A KIF5C LAPTM4A LAPTM4B LDHA LDHB LEPR LIMCH1 LMAN1 LY6H MAFB MAN1A2 MANF MAP1LC3A MAP9 MDK METRN MIDN MLLT11 MLPH MNX1 MPP1 MT-ATP6 MT-ATP8 MT-CO1 MT-CO2 MT-CO3 MT-CYB MT-ND1 MT-ND2 MT-ND3 MT-ND4 MT-ND4L MT-ND5 MT-ND6 MTDH MTERF4 MXRA7 MYCBP2 MYG1 MYH14 NAA20 NACA NAP1L1 NCOA7 NDUFB9 NEFM NFIC NHERF1 NKX2-2 NKX6-1 NOP53 NPTX2 NPW NPY NR0B2 NUCB2 NUDT3 OAZ1 OS9 OSBPL8 OTULINL P4HB PAPSS2 PARM1 PAX6 PCNP PCP4 PDE4DIP PDIA3 PDIA4 PDK4 PDLIM1 PDLIM4 PDX1 PDZD8 PEBP1 PEMT PERP PFDN5 PFKFB2 PFN2 PGAM1 PGK1 PGRMC2 PHACTR2 PITHD1 PLCXD3 PLEKHA1 PLEKHB2 PLOD2 PON3 PPA1 PPP1R1A PPP2CB PPY PRDX1 PRDX6 PRG4 PRUNE2 PSAP PSMB1 PSMC5 PTGS2 QDPR RAB3B RAB3IP RACK1 RASD1 RBCK1 RBP4 REEP5 RETREG1 RGCC RGS16 RGS2 RHOC RNF13 RPL10 RPL24 RPL26 RPL3 RPL30 RPL37 RPL4 RPL41 RPL5 RPL7A RPLP0 RPLP1 RPS13 RPS18 RPS23 RPS27 RPS27A RPS3A RPS4X RRAGD S100A10 S100A6 SAMD11 SCARB2 SCD SCG2 SCG3 SCGB2A1 SCN1B SDCBP SDF2L1 SEC11A SEC11C SEC63 SELENOK SELENOW SEMA3E SERINC2 SERP1 SERPINA1 SEZ6L2 SF3B5 SHISAL2B SIL1 SLC25A24 SLC25A3 SLC2A13 SLC30A8 SLC38A1 SLC6A6 SLC7A2 SMAD9 SMCO4 SMIM14 SOD1 SOD2 SOD3 SPAG9 SPATS2L SPCS1 SQSTM1 SREBF1 SSR3 SST ST13 STAT3 STIM2 STRAP STX1A STXBP1 SURF4 SUSD4 SYT1 SYT13 SYT7 TAGLN2 TCAF1 TCEA1 TCP1 TENM3 TFF3 TGOLN2 THSD7A TKT TMBIM6 TMED9 TMEM132A TMEM176A TMEM176B TMEM59 TMOD1 TMSB10 TOMM20 TP53I13 TPM3 TPPP3 TPT1 TSC22D1 TSPAN1 TSPAN13 TSPAN3 TSPYL2 TTR TUBA1C TXNRD1 UCHL1 UFD1 UGDH UNC5B VDAC1 VEGFA VGF VIM VKORC1 WLS YWHAH YWHAQ ZNF91

Column: 41467_2024_46525_MOESM7_ESM.xlsx-sheet1-b_vs_e
Genes (1109): A1BG ABCB1 ABCC8 ABHD12 ABI2 ABRACL ACADM ACAT1 ACLY ACOT13 ACSL1 ACTG1 ACTR10 ADCYAP1 ADGRG1 ADRA2A AGPAT5 AHCYL1 AHI1 AIMP1 AK3 AK5 AKAP12 AKR1A1 AKR1C3 AKT3 ALCAM ALDH9A1 ALG5 ALKBH7 AMZ2 ANAPC13 ANAPC16 ANG ANK3 ANKRD12 ANP32A ANP32B ANP32E ANXA11 ANXA13 AP1S1 AP2B1 AP3B1 APH1A APLP2 APOH APP ARF4 ARG2 ARHGEF9 ARL1 ARL3 ARL6IP1 ARL6IP5 ARMCX3 ARX ASAP1 ASB9 ASGR1 ASPH ATAD1 ATG3 ATP1A1 ATP1B1 ATP1B3 ATP2A3 ATP2B1 ATP5F1A ATP5F1E ATP5IF1 ATP5MC1 ATP5MC2 ATP5ME ATP5MG ATP5MJ ATP5MK ATP6AP2 ATP6V0A1 ATP6V0B ATP6V0E2 ATP6V1D ATP6V1E1 ATRAID ATRX AZGP1 B3GAT3 BCAM BCAP31 BFAR BHLHE40 BHLHE41 BOLA3 BRD7 BRI3 BTF3L4 BTG1 BZW2 C12orf57 C14orf132 C15orf61 C1QBP C1QL1 C1orf122 C22orf39 C22orf42 C2CD4A C2orf69 C8orf33 CACNA1A CACNA1D CACYBP CADM1 CADPS CALCOCO2 CALD1 CALM2 CALU CALY CAMLG CANX CAPS CASR CBX1 CBX3 CBX5 CCDC28B CCDC47 CCNB1IP1 CCND1 CCNI CCT3 CCT4 CCT6A CCT8 CD14 CD24 CD44 CD55 CD68 CD81 CD99 CDC42EP3 CDK6 CDKN1A CDKN1C CDKN2A CDV3 CEP350 CEP57 CEP63 CERK CETN2 CFAP20 CFAP36 CFAP68 CFAP95 CFAP97 CHCHD10 CHD4 CHD7 CHGA CHP1 CHPF CIB1 CIRBP CISD2 CITED2 CLGN CLIP1 CLN5 CLU CMPK1 CMSS1 CMTM8 CNBP CNIH4 CNP CNPY2 CNTN1 COBLL1 COMMD3 COMMD6 COPB1 COPB2 COPRS COPS9 COPZ1 COX20 COX4I1 COX5B COX6C COX7A2 COX7A2L COX7B COX7C COX8A COXFA4 CPD CPE CPM CPNE3 CRIP2 CRTAP CRYZL1 CSDE1 CTBS CTSB CXXC5 CYB5R1 CYS1 DAAM1 DAB2 DAD1 DAP DAP3 DARS1 DBI DCAF13 DCDC2 DDIT3 DDX1 DDX21 DDX46 DEFB1 DEUP1 DGUOK DHRS11 DHRS2 DHRS7 DIAPH1 DIRAS3 DMAC2L DNAJB2 DNAJB9 DNAJC1 DNAJC19 DNAJC3 DNAJC7 DPM3 DPP6 DYNLT3 EBAG9 EDF1 EDIL3 EEA1 EEF1B2 EEF1D EEF2 EEIG1 EFHD2 EFNA1 EI24 EIF1AY EIF2A EIF2AK1 EIF2S2 EIF3D EIF3E EIF3F EIF3G EIF3H EIF3L EIF3M EIF4A2 EIF4B EIF4EBP1 EIF4G3 EIF5B ELAVL4 ELMO1 ELOB EMC3 EMC7 ENAH ENDOD1 ENO1 ENO2 ENTPD3 EPB41L3 EPHX1 EPRS1 ERGIC2 ERLEC1 ERO1A ERO1B ETS2 EXPH5 F10 FADS1 FAM135A FAM162A FAM229B FAM3C FAM76A FAT1 FAU FBXO7 FBXW11 FDPS FFAR1 FGF14 FICD FIS1 FKBP1B FNBP1L FRZB FTH1 FTL FUCA1 FUCA2 FXR1 FXYD3 FYTTD1 G3BP2 GAD2 GATAD1 GC GCH1 GCSH GFPT1 GGCT GHITM GJD2 GLIS3 GLOD4 GLRX5 GLT8D1 GMPS GNAO1 GNAS GNL3 GOLGA2 GOLGA4 GOLGA7B GOLGB1 GOLM2 GORASP2 GPX3 GPX4 GREM1 GRINA GRSF1 GSN GTF2H5 GUK1 GYG1 H1-4 H2AC20 H2AC25 H2AZ1 H3-3A H3-3B H4C3 HABP4 HACD3 HADH HADHA HAX1 HDGF HDLBP HEBP2 HEPACAM2 HERC2 HERPUD1 HES4 HIGD1A HINT1 HINT2 HLA-A HLA-B HLTF HM13 HMGB1 HMGCLL1 HMOX1 HNRNPA1 HNRNPUL1 HOPX HP1BP3 HSD17B12 HSP90AA1 HSP90AB1 HSP90B1 HSPA13 HSPA1B HSPB1 HSPD1 HSPE1 HSPH1 HTATIP2 HUWE1 IAPP IARS2 IBTK ICA1 ID1 ID3 ID4 IDS IER3 IER3IP1 IFI27L1 IFNGR1 IFT20 IGF1R IGFBP5 IGFBP7 IK IL1RAP IL20RA IL6ST IMPACT ING2 INS INSIG1 INTS10 IQGAP1 ISCU ISL1 ITM2B ITPR3 JSRP1 KCMF1 KCNK1 KCNK16 KCNK3 KCNMA1 KDELR1 KDELR2 KIAA1143 KIDINS220 KIF13A KIF21A KIF2A KIF3A KLF6 KRT10 KRT19 KRT8 LAGE3 LAMP2 LAPTM4A LAPTM4B LARP1B LARS1 LDHA LDLRAP1 LETMD1 LIMCH1 LIN7B LMAN1 LMBRD1 LMO1 LMO2 LPGAT1 LRIF1 LRP10 LRRFIP1 LSAMP LSM2 LSM5 LUC7L3 LXN LY6H LYPLAL1 LYRM2 LYRM9 MAB21L4 MACROD2 MAFB MAL2 MAN1A2 MANF MAP1B MAP1LC3A MAP3K13 MAPRE3 MARCHF6 MARCKSL1 MCUB MDH2 MEAF6 MED31 MESD METRN METTL23 METTL5 METTL9 MIA3 MID1IP1 MLEC MLLT11 MLPH MNX1 MORF4L1 MORF4L2 MORN2 MPC1 MPHOSPH10 MPHOSPH8 MPP1 MRPL14 MRPL18 MRPL2 MRPL22 MRPL33 MRPL34 MRPL42 MRPL51 MRPL52 MRPL57 MRPS10 MRPS18B MRPS21 MRPS23 MRPS33 MRPS9 MT-ATP6 MT-ATP8 MT-CO1 MT-CO2 MT-CO3 MT-CYB MT-ND1 MT-ND2 MT-ND3 MT-ND4 MT-ND4L MT-ND5 MT-ND6 MTDH MTPN MTSS1 MTUS1 MXRA7 MYCBP2 MYG1 MYL6 MYO1D MYO3A MZT1 NAA38 NACA NAMPT NANS NAP1L1 NAPG NARS1 NBEA NCOR2 NDUFA1 NDUFA13 NDUFA8 NDUFAF2 NDUFB4 NDUFB7 NDUFB9 NDUFC1 NEFM NELFE NEUROD1 NFE2L1 NFE2L2 NFIC NKTR NKX2-2 NKX6-1 NLRP1 NME1 NMRK1 NNMT NONO NOP53 NPM1 NPTX2 NPY NR0B1 NR3C1 NRDC NRXN1 NSA2 NT5DC1 NTPCR NUCB2 NUCLEOLIN NUDC NUDT3 NUMA1 OARD1 OCIAD1 ORAI2 ORMDL1 OSBPL8 OST4 OSTC OSTM1 OTULINL OXA1L P4HB PA2G4 PABPC1 PABPC4 PAK2 PARM1 PARP1 PARVB PAX6 PCBP2 PCLO PCMT1 PCNP PCP4 PCSK1 PDCD4 PDE4DIP PDIA3 PDIA4 PDK4 PDLIM4 PDX1 PDZD8 PEBP1 PER3 PERP PEX39 PFDN5 PFKFB2 PFN2 PGAM1 PGK1 PGP PGRMC1 PGRMC2 PHACTR2 PHF1 PHF7 PHTF2 PIGP PIK3C2A PIM3 PITHD1 PJA2 PLAC8 PLAGL1 PLCB4 PLCXD2 PLEKHA3 PLEKHB2 PLIN3 PLK2 PLOD2 PMPCB PNISR PNRC1 POLR2G POLR2I POLR2K PPA1 PPCS PPFIA1 PPM1K PPP1R1A PPP1R7 PPY PRADC1 PRDX1 PRDX5 PRDX6 PRKDC PRKRA PROC PRPF6 PRPF8 PRR13 PRSS23 PRUNE2 PSAP PSIP1 PSMB1 PSMC5 PSMD1 PSMD4 PSMG1 PSMG4 PTEN PTGES3 PTMA PTP4A1 PTPN1 PTPRA PTPRN PTS PTTG1IP PXK PYM1 PYURF QDPR QPCT QSOX1 RAB14 RAB21 RAB3B RAB3IP RABAC1 RACK1 RALBP1 RAP1B RASD1 RASGEF1B RASSF6 RBBP8 RBCK1 RBIS RBM3 RBP1 RBP4 RCAN2 RCAN3 RCN2 RDH11 REPIN1 RER1 RETREG1 RETREG2 RGCC RGS16 RGS2 RGS9 RHOBTB3 RHOC RHOQ RIC3 RNF13 RNF130 RNF187 RNF6 RNMT ROMO1 RORA RPA2 RPA3 RPAIN RPL10 RPL10A RPL11 RPL12 RPL13 RPL13A RPL15 RPL17 RPL18 RPL18A RPL19 RPL21 RPL22 RPL23 RPL24 RPL26 RPL27 RPL27A RPL28 RPL29 RPL3 RPL30 RPL31 RPL32 RPL34 RPL35 RPL35A RPL36 RPL36A RPL36AL RPL37 RPL37A RPL38 RPL39 RPL4 RPL41 RPL5 RPL6 RPL7 RPL7A RPL8 RPL9 RPLP0 RPLP1 RPLP2 RPS11 RPS12 RPS13 RPS14 RPS15 RPS15A RPS16 RPS18 RPS19 RPS2 RPS20 RPS21 RPS23 RPS24 RPS25 RPS26 RPS27 RPS27A RPS28 RPS29 RPS3 RPS3A RPS4X RPS5 RPS6 RPS7 RPS8 RPS9 RPSA RRAGD RRBP1 RSAD2 RSL1D1 RSL24D1 RTF2 RTN3 RTN4 RTRAF RUFY3 RXYLT1 S100A10 S100A11 S100A6 SAMD11 SAR1B SBNO1 SC5D SCAMP1 SCD SCD5 SCG2 SCG3 SCG5 SCGB2A1 SCGN SCN1B SDCBP SEC11A SEC11C SEC22B SEC24D SEC31A SEC62 SEC63 SELENOS SEM1 SEMA3E SERBP1 SERINC1 SERINC2 SERP1 SERPINA1 SET SETX SEZ6L2 SF3B5 SFT2D2 SGMS2 SH3BGRL SHISAL2B SHOC2 SHPRH SIL1 SINHCAF SIPA1L2 SKIC3 SKP1 SLC25A24 SLC25A3 SLC25A6 SLC30A8 SLC36A4 SLC38A1 SLC39A6 SLC39A7 SLC3A2 SLC6A6 SLC7A2 SLC7A8 SLIRP SLTM SMAD9 SMARCA2 SMARCA4 SMCO4 SMIM26 SMIM29 SMPDL3A SNRPD2 SNRPE SNRPF SNX2 SOCS2 SOD3 SORL1 SPAG16 SPAG9 SPART SPATS2L SPCS1 SPCS2 SPINK1 SPINT2 SPIRE1 SPON2 SPRYD3 SPTLC1 SPTSSA SPTSSB SQLE SQSTM1 SREBF1 SRP54 SRP72 SRPRA SRPRB SS18L2 SSBP1 SSH2 SSR1 SSR3 SST SSU72 SSX2IP ST13 STARD3NL STAT3 STAU2 STIM2 STMP1 STRAP STX1A STXBP1 SUCO SUPT16H SURF1 SURF2 SURF4 SUSD4 SVIP SWI5 SYNE2 SYPL1 SYT11 SYT13 SYT4 SYT5 SYT7 TAF15 TAGLN3 TARS3 TATDN1 TAX1BP1 TBCA TBL1XR1 TCAF1 TCEA1 TCEAL8 TCF25 TCP1 TFDP1 TFDP2 TFG TGFB1 TGFBR3 TGOLN2 THAP5 TIMM10 TIMM8B TIMMDC1 TIMP2 TIPRL TKT TM4SF1 TM4SF4 TM9SF2 TMA7 TMCO1 TMED10 TMED2 TMED3 TMEM106B TMEM109 TMEM123 TMEM132A TMEM163 TMEM167A TMEM176A TMEM176B TMEM208 TMEM258 TMEM263 TMEM37 TMEM41B TMEM45B TMEM59 TMEM60 TMEM86B TMOD1 TMSB4X TMX2 TMX4 TOMM20 TOMM7 TOP2B TPD52 TPGS1 TPM3 TPPP3 TPR TPT1 TRAM1 TRAPPC1 TRMT112 TSC22D1 TSHZ1 TSLIG1 TSN TSNAX TSPAN1 TSPAN13 TSPAN2 TSPAN3 TSPYL2 TSR2 TTC19 TTC3 TTC39C TTR TUBA1A TUBA1B TUBA1C TUBB TULP4 TUNAR TXN TXN2 TXNL1 UBA52 UBE2B UBE2M UBL5 UBTF UBXN1 UCHL1 UCHL5 UFD1 UFL1 UGGT2 UNC50 UPF3A UQCC2 UQCC5 UQCRB UQCRQ URI1 USH1C USP1 VAMP5 VDAC1 VDAC3 VEGFA VGF VKORC1 VMP1 VOPP1 VPS13C VPS35 VSTM2L VTN VWA5A WDR45B WDR83OS WHAMM WLS WNK1 XBP1 XPR1 XRCC5 XTBD1 YBX1 YIF1A YIPF2 YIPF5 YIPF6 YTHDC1 YWHAH ZBED11 ZBTB20 ZC3H6 ZCCHC17 ZCRB1 ZFAND1 ZFP36L2 ZMYND8 ZNF106 ZNF226 ZNF33A ZNF483 ZNF91 ZRANB2

Column: 41467_2024_46525_MOESM7_ESM.xlsx-sheet1-g_vs_d
Genes (320): ABCB1 ALDH1A1 APOH ARFGEF3 ARID5B ARX ASCL1 ATF3 ATP1B1 ATP5F1E ATP5IF1 ATP5MC3 ATP5ME ATP5MG ATP5MJ ATP5MK ATP5PF ATP6AP2 ATP6V1D BCHE BCLAF1 BEX1 BEX2 BEX4 BHLHE41 BMP5 BRI3 C1D C1QBP C1QL1 C22orf42 CADM1 CADPS CALD1 CARTPT CASR CCND1 CCT8 CD24 CD44 CD63 CD68 CD9 CDKN1A CFAP20 CHCHD2 CHGA CHMP2B CHRM3 CMTM8 CNP COX14 COX17 COX5A COX6B1 COX6C COX7A2 COX7B COX7C COXFA4 CSTB CXADR DAD1 DAPL1 DDAH2 DDX24 DHRS2 DNAJB9 DNAJC12 DST DSTN DYNLL1 EDN3 EEF1B2 EEIG1 EIF4A2 ELL2 ENO1 ERLEC1 ERLN ERP29 FAM3B FAM81B FAU FCGRT FFAR4 FGB FGFR1 FKBP2 FOS GABRB3 GAD2 GAL GAST GC GCG GNAS GNG4 GPX3 GPX4 GREM1 GTF3A H3-3B H4C3 HADH HERPUD1 HHEX HIGD1A HLA-B HLA-C HSP90AA1 HSP90B1 HSPA5 HSPD1 HSPE1 IAPP ID1 ID2 ID3 ID4 IER2 IFI27L2 IGFBP7 INHBA ISL1 ITGA2 JUND KCNG1 KRT10 LAPTM4B LDHA LEPR LMO2 LY6H MAFB MAL2 MANF MAP9 MCC MDK MED10 MEIS1 MEIS2 METRN MLF1 MORF4L1 MORF4L2 MT-CO1 MT-CO3 MT-ND1 MT-ND3 MT-ND6 MT1X MT2A MTPN MYDGF NBL1 NDUFA1 NDUFB2 NDUFB4 NDUFB8 NDUFS5 NECTIN3 NFKBIA NICOL1 NLRP1 NPW NPY NSG1 NUCB2 NUDC ODC1 OST4 OSTC PAPPA2 PARVB PAX6 PCBD1 PCDH9 PCP4 PCSK1 PDIA6 PDLIM4 PEBP1 PFDN2 PHACTR2 PKIB PLAAT3 PON3 PPDPF PPIB PPP1R14B PPP1R1A PPY PRDX2 PRDX5 PRG4 PRXL2A PSIP1 PTP4A3 PTPRN PXK QDPR RBIS RBM39 RBP4 RGCC RGS2 RHOC RIOK3 ROMO1 RPL12 RPL21 RPL22L1 RPL23 RPL26 RPL27 RPL27A RPL28 RPL3 RPL31 RPL32 RPL34 RPL35 RPL35A RPL36 RPL36AL RPL37 RPL37A RPL38 RPL39 RPL7A RPLP2 RPS12 RPS13 RPS14 RPS15A RPS16 RPS18 RPS19 RPS21 RPS23 RPS24 RPS25 RPS26 RPS28 RPS29 RPS3 RPS4X RPS7 RPS8 S100A10 S100A6 SAMD11 SAP18 SAT1 SCG2 SCGB2A1 SCGN SCN1B SEC11C SEC61B SEC61G SEC62 SERF2 SERPINE2 SERTM1 SLC17A6 SLC25A5 SLC38A1 SLC40A1 SLC7A8 SLIRP SNRPE SNRPG SOD2 SON SPCS2 SPINK1 SRP14 SRP19 SRRM1 SSR2 SSR4 SST ST13 STMN2 SVIP SYT1 TENM3 TESC TLE1 TM4SF1 TM4SF4 TMA7 TMEM141 TMEM208 TMEM258 TMSB4X TNFRSF12A TOMM7 TPD52 TPPP3 TPT1 TSTD1 TTR TUBA1B UBL5 UCN3 UNC5B UQCC2 UQCR11 UQCRB UQCRQ VGF VIM XBP1 YBX1 ZNF292 ZNF503

Column: 41467_2024_46525_MOESM7_ESM.xlsx-sheet1-g_vs_e
Genes (294): ABCC8 ABHD14A ACADVL ACSL1 ADGRG1 AGT AGTR1 AHI1 AK5 AKAP12 AKR1C3 ALDH1A1 ANG ANK3 ANXA13 APOH AQP3 ASGR1 ASPH ATF3 ATP1B1 ATP2B1 AZGP1 BAALC BACE2 BCAM BMERB1 C11orf96 CACNA1A CADM1 CADPS CALD1 CARD11 CARTPT CD44 CD55 CD81 CD82 CD9 CDHR5 CDKN1A CDKN2A CHGA CHGB CHMP1B CIRBP CLU CNTN1 CPE CPM CRIP2 CTSB CTTNBP2 CUX1 CXADR CXXC5 DAB2 DEFB1 DHRS3 DIRAS3 DNAJC12 DPP6 DPYSL3 DSP ECH1 EEF1D EFHD2 EFNA1 EGR1 EIF1B EMP2 ENPP2 EPB41L3 EPCAM EPRS1 ERO1B ETFB F10 FABP5 FAM3B FCGRT FGB FGF14 FGFR1 FKBP1B FKBP2 FNDC3B FRZB FXYD3 FXYD6 GAD2 GADD45A GADD45B GC GHRL GNAS GREM1 GSN H1-2 H2AJ H3-3B HEPACAM2 HES4 HLA-A HLA-B HLA-C HLA-E HNRNPA1 HPGD HPN HSPA1A HSPA5 HSPB1 ID1 ID2 ID3 ID4 IDS IER3 IGFBP7 IL20RA IL6ST IMPA2 INHBA INS KCNG1 KCNK1 KLF6 KRT18 KRT19 KRT8 LAPTM4B LDHA LIMCH1 LMNA LPGAT1 LRRFIP1 LY6H MAB21L4 MACROD2 MAP1B MAP1LC3B MARCKSL1 MEIS1 MEIS2 MGLL MT-ATP6 MT-CO2 MT-CO3 MT-CYB MT-ND1 MT-ND2 MT-ND3 MT-ND4 MT-ND4L MT-ND5 MT2A MTUS1 MXRA7 MYO1B NAP1L1 NAV2 NBL1 NIPSNAP1 NKX2-2 NLRP1 NNMT NPW NR0B1 NR0B2 NUDT14 OPRK1 ORAI2 OSBPL8 PAK3 PAPSS2 PAX6 PCDH17 PCLO PCSK2 PDK3 PDLIM1 PDLIM4 PEMT PHGR1 PKIB PLAAT3 PLAC8 PLIN3 PLK2 PMAIP1 PPA1 PPP1R15A PPY PROC PRSS23 PRSS3 PRXL2A PTP4A3 PTPRN PTTG1IP PXK QDPR QPCT RAB11FIP1 RBP1 RBP4 RCAN2 RHOBTB3 RHOC RIOK3 RPL21 RPL34 RPL35 RPL35A RPL36 RPL37 RPL37A RPL39 RPL41 RPL6 RPLP1 RPS21 RPS27 RPS27A RPS28 RPS29 RPS8 RPSA RSAD2 S100A10 S100A11 S100A6 SAMD11 SCAND1 SCD SCG2 SCG5 SCGB2A1 SDC2 SEC11C SEC24D SELENOW SERPINA1 SERPINB6 SERTM1 SETX SLC30A8 SLC38A1 SLC3A2 SLC40A1 SLC7A2 SOD2 SOX4 SPINK1 SPOCK1 SPON2 SPPL2A SPTSSB SSX2IP STIM2 STMN2 SUCO SYNE2 TAGLN2 TFF3 THSD7A TM4SF1 TM4SF4 TM4SF5 TMEM176B TMEM45B TMOD1 TMSB4X TRNP1 TSC22D1 TSPAN3 TTC3 TTR TUBA1A TUBA1B TUBA1C TUBB VAMP5 VGF VMP1 VSTM2L VTN WBP2 WFDC2 XPR1 ZBTB20 ZNF292 ZNF503

Column: 41467_2024_46525_MOESM7_ESM.xlsx-sheet1-d_vs_e
Genes (533): ABCB1 ABCC8 ACSL1 AGT AHCYL1 AHI1 AK5 AKR1C3 ALCAM ALDH1A1 ANAPC16 ANG ANK3 ANKRD12 ANP32E ANXA13 APLP2 APOH APP AQP3 ARFGEF3 ARG2 ARL1 ARL3 ARX ASGR1 ASPH ATF7IP2 ATP1B1 ATP2B1 ATP5F1A ATP5F1E ATP5IF1 ATP5MC1 ATP5MC2 ATP5ME ATP5MF ATP5MG ATP5MJ ATP5MK ATP6AP2 ATP6V1D ATRX AZGP1 BCAM BCHE BCLAF1 BEX1 BEX4 BHLHE41 BRI3 BUD31 C12orf57 C12orf75 C14orf132 C1QBP C1QL1 C22orf42 CACNA1A CADM1 CADPS CALD1 CALM2 CALY CAMLG CANX CARD11 CASR CBX5 CCDC181 CCT8 CD24 CDHR5 CDKN2A CELF4 CETN2 CFAP184 CFAP20 CFAP36 CFAP90 CFAP95 CFAP97 CHCHD10 CHD5 CHGA CHGB CIB1 CIRBP CLGN CMTM8 CNPY2 COMMD6 COPRS COPS9 COX14 COX17 COX5B COX6B1 COX6C COX7A2 COX7B COX7C COX8A CPM CPNE3 CRIP2 CTSB CXXC5 DAAM1 DAB2 DAD1 DAPL1 DBI DCAF13 DDIT3 DEFB1 DGUOK DHRS2 DNAJB9 DPP6 DPYSL3 DST DSTN DYNLL1 ECEL1 EEF1B2 EEF1D EEF2 EFHD2 EFNA1 EID1 EIF2S2 EIF3E EIF3L EIF4B ELL2 ELOB EMC10 ENO1 EPB41L3 EPRS1 ERH ERLEC1 ERO1B EXPH5 F10 FABP5 FAM3C FAM81B FAU FBLIM1 FILIP1L FIS1 FRZB FXYD3 FXYD6 GABRB3 GAD2 GAL GC GCG GCH1 GHITM GNAS GNG4 GNG5 GOLGA2 GOLGA4 GOLGB1 GPX3 GPX4 GSN H1-2 H2AJ H2AZ1 H3-3B H4C3 HADH HEPACAM2 HES4 HHEX HLA-B HLA-E HMGB1 HMGCLL1 HNRNPA1 HNRNPK HSPA1A HSPB1 HSPD1 HSPE1 HTATSF1 IAPP IDS IER2 IER3 IER3IP1 IFI27L2 IFT20 IGFBP7 IK INS ISCU ISL1 JUND KCNK1 KCNK3 KIF21A KLF6 KRT10 KRT19 KRT8 LAPTM4A LCORL LDHA LEPR LMAN1 LMNA LMO1 LMO2 LPGAT1 LRRFIP1 LRRIQ1 LY6H MAB21L4 MACROD2 MAFB MAL2 MAP1B MAP1LC3A MAP3K13 MAP9 MARCKSL1 MCC MDH2 MDK MEAF6 METRN METTL5 METTL9 MGLL MICOS10 MLF1 MNS1 MORF4L1 MORN2 MPC1 MRPL33 MT-ATP6 MT-ATP8 MT-CO1 MT-CO2 MT-CO3 MT-CYB MT-ND1 MT-ND2 MT-ND3 MT-ND4 MT-ND4L MT-ND5 MT-ND6 MXRA7 MYG1 MYO3A NACA NAP1L1 NAV2 NCOA7 NDUFA1 NDUFA3 NDUFAB1 NDUFAF2 NDUFB1 NDUFB2 NDUFB4 NDUFB7 NDUFC1 NFKBIA NLRP1 NME1 NNMT NPM1 NPW NPY NR0B1 NR3C1 NSA2 NSG1 NUCLEOLIN ODC1 OPRK1 ORAI2 OSTC PAPPA2 PAPSS2 PARVB PAX6 PCLO PCM1 PCP4 PCSK2 PEMT PER3 PFDN5 PGRMC1 PGRMC2 PHACTR2 PHGR1 PJA2 PLD3 PLIN3 PLK2 PNN POLR2I POLR2L PON3 PPA1 PPIB PPP1R14B PPP1R1A PPY PRDX5 PRG4 PROC PRSS23 PSIP1 PTMA PTP4A1 PTPRN PTTG1IP QPCT QSOX1 RAC1 RACK1 RASSF6 RBIS RBM25 RBP4 RCAN3 RGS2 RGS9 RHOBTB3 RHOC ROMO1 RORA RPAIN RPL10A RPL11 RPL12 RPL13 RPL15 RPL18 RPL18A RPL19 RPL21 RPL22 RPL23 RPL23A RPL24 RPL26 RPL27 RPL27A RPL28 RPL29 RPL3 RPL30 RPL31 RPL32 RPL34 RPL35 RPL35A RPL36 RPL36A RPL37 RPL37A RPL38 RPL39 RPL4 RPL41 RPL5 RPL6 RPL7 RPL7A RPL8 RPL9 RPLP0 RPLP1 RPLP2 RPS11 RPS12 RPS13 RPS14 RPS15 RPS15A RPS16 RPS18 RPS19 RPS2 RPS20 RPS21 RPS23 RPS24 RPS25 RPS26 RPS27 RPS27A RPS28 RPS29 RPS4X RPS5 RPS6 RPS7 RPS8 RPS9 RPSA RXYLT1 S100A11 S100A6 SCG2 SCG5 SCGN SEC11C SEC24D SEC61G SEC62 SEM1 SEMA3E SERF2 SERPINA1 SERPINB6 SETX SH3BP5 SLC25A3 SLC25A5 SLC25A6 SLC30A8 SLC36A4 SLC3A2 SLC7A2 SLC7A8 SLIRP SLTM SMIM26 SMIM5 SNRPD2 SNRPE SNRPF SNRPG SNW1 SON SORL1 SPAG16 SPCS1 SPCS2 SPINK1 SPON2 SPTSSB SRRM1 SRSF10 SSR4 SST SSX2IP ST13 STRAP SVIP SYNE2 SYT13 TBCA TCEA1 TCF25 TENM3 TFF3 THSD7A TIMM8B TIMP1 TKT TM4SF1 TM4SF4 TM4SF5 TMA7 TMCO1 TMED10 TMED3 TMEM106B TMEM176A TMEM176B TMEM208 TMEM258 TMEM45B TMEM86B TMOD1 TMSB4X TMX4 TOMM20 TOMM7 TPD52 TPPP3 TPR TRMT112 TSC22D1 TSNAX TSPAN3 TTC3 TTR TUBA1A TUBA1B TUBA4A TUBB TUBB4B TUNAR UBA52 UBL5 UCN3 UNC5B UPF3A UQCC2 UQCR10 UQCR11 UQCRB UQCRH UQCRQ VIM VMP1 VSTM2L VTN XBP1 XRCC5 YBX1 YWHAH ZBTB20 ZC3H6 ZCRB1 ZRANB2

Column: 41467_2024_46525_MOESM8_ESM.xlsx-sheet1-Human; 41467_2024_46525_MOESM9_ESM.xlsx-sheet1-Alpha_ID
Genes (40): ALDH1A1 B2M CFC1 CLU CRYBA2 CYSTM1 DPP4 F10 FAP FXYD3 FXYD5 GC GCG GLS GPX3 HIGD1A HLA-A HLA-E IRX2 ITGB1 KCTD12 LOXL4 MUC13 NAA20 PALLD PAPPA2 PCSK2 PEMT PLCE1 PLIN3 RGS4 RNASEK SLC7A2 SMIM24 SPINT2 TM4SF4 TMEM176A TMEM176B TTR VGF

Column: 41467_2024_46525_MOESM8_ESM.xlsx-sheet1-Unnamed_1; 41467_2024_46525_MOESM9_ESM.xlsx-sheet1-Beta_ID
Genes (121): ABCC8 ADCYAP1 ALCAM ALDOA ARG2 ARL6IP5 ATP2A3 C1QL1 CADM1 CASR CDKN1A CDKN1C CIROZ CNP CYP2U1 CYYR1 DBI DHRS2 DHRS7 DLK1 DNAJB9 EIF4A2 ELMO1 ENO1 ENTPD3 ERO1B FXYD2 G3BP1 G6PC2 GAD2 GLIS3 GNAS GSN HADH HERPUD1 HSP90AB1 HSPA8 IAPP IGF2 INS INS-IGF2 ITPR3 KCNK16 LDHB MAFA MAFB MAP1B MT-CO1 MT-CO3 MT-CYB MT-ND1 MT-ND2 MT-ND3 MT-ND4 MTUS2 MXRA7 NECTIN3 NKX6-1 NPTX2 OTULINL P2RY1 PAPSS2 PCSK1 PDX1 PEBP1 PEMT PERP PFKFB2 PFN2 PHACTR2 PLCXD3 PPP1R1A PRDX1 PRUNE2 PSAP PTEN RBP4 RGS16 ROBO2 RPL17 RPL23 RPL24 RPL3 RPL4 RPL5 RPL7 RPL7A RPS23 RPS3 RPS4X RPS6 RRAGD SAMD11 SCD SCD5 SCG3 SCGN SELENOW SERINC1 SHISAL2B SLC30A8 SLC39A14 SLC6A6 SORL1 STX1A SURF4 SUSD4 SYT13 TGFBR3 TIMP2 TMEM150C TMEM37 TNS1 TPM3 TSPAN1 TSPAN13 UCHL1 VEGFA WARS1 WSCD2 YWHAQ

Column: 41467_2024_46525_MOESM8_ESM.xlsx-sheet1-Unnamed_2; 41467_2024_46525_MOESM9_ESM.xlsx-sheet1-Gamma_ID
Genes (45): ABCB1 ABCC9 AKAP12 AMOTL1 AQP3 ARX BMERB1 CALB1 CARTPT CHN2 CHRM3 CPB1 DPYSL3 ETV1 FGFR1 FXYD2 FXYD6-FXYD2 GC GCNT3 ID1 ID2 ID4 INPP5F MEIS2 PAX6 PEG10 PPY PTP4A3 PXK S100A10 SCG2 SCGB2A1 SEMA3E SERTM1 SLC4A4 SLC6A4 SLITRK6 SPINK1 SPOCK1 STMN2 THSD7A TM4SF4 TMEM176B TMEM47 TXNIP

Column: 41467_2024_46525_MOESM8_ESM.xlsx-sheet1-Unnamed_3; 41467_2024_46525_MOESM9_ESM.xlsx-sheet1-Delta_ID
Genes (75): ABCC9 ABI3BP ADGRL2 AKAP12 AMIGO2 ANK1 AQP3 ARFGEF3 BAIAP3 BCHE BHLHE41 C22orf42 CADM1 CALB1 CASR CBLN4 CD9 CPB1 CXADR DHRS2 DIRAS3 DPYSL3 EDN3 EEIG1 EHF ERBB4 ETV1 EYS F5 FFAR4 FRZB GABRB3 GPX3 HADH HHEX ISL1 LDHA LEPR LRFN5 MDK MLPH MS4A8 MTUS1 NCOA7 NDRG4 NLRP1 NPTX2 OPRD1 PAPPA2 PCP4 PCSK1 PDLIM4 PKIB PLEKHB1 PRG4 PSIP1 RASSF6 RBP4 RGS2 S100A6 SCD5 SEC11C SERPINA1 SLC17A6 SLC38A1 SORL1 SST SYNE2 TENM3 TIMP2 TMSB4X TPPP3 UNC5B VIM VMP1
